Source: Rummagene, which extracts columns of genes from supplementary tables. Genes are given as human symbols even where the study used another organism, and not in the table's order.

Genes (10): ASPN, C9orf152, EGR1, FOS, GEM, GREM1, PAEP, SCG2, SFRP2, SLIT2
Column: genes-13-01352.nxml--Gene_Names
Caption: 10 genes among the 26 characteristic variables was determined using the generalized linear model (**Table 2**)  Generalized linear model screening resultsSCG2EGR1ASPNSLIT2GEMSFRP2FOSGREM1C9orf152PAEP

Paper: PMC9407481
